Paper: PMC9925306
Gene lists read by software from the paper's tables and supplementary files (Rummagene). Names were converted to human gene symbols, whatever the organism studied; row order is not kept.

Column: thnov13p1130s2.xlsx-Feuil1-Table_S2_Composition_of_the_DNA_damage_repair_library_Gene_names_IDs_ORF_lengths_ORFeome_versions_and_positions
Caption: Supplementary table 2  Click here for additional data file
Genes (218): FANCG POLD4 POLM FANCI MDC1 MBD4 DNTT MPLKIP GGH POLQ NEIL1 RAD51C MSH5 MUTYH POLE4 MSH3 RAD18 ABRAXAS1 SPRTN SMC6 WRN SWI5 POLE3 XRCC4 PALB2 PARG RAD17 PARP1 FAAP20 POLD2 POLE2 POLD1 RPA4 RAD52 LIG1 ERCC8 GEN1 ATR MSH6 BARD1 FAN1 RECQL PRIMPOL ERCC3 EME1 TOPBP1 GTF2H1 POLI RAD51B FANCA OGG1 HMCES APTX UVSSA UBE2V2 LIG4 POLG RPA3 SMUG1 DDB1 EME2 GTF2H2 XAB2 FANCE SPO11 MMS19 RFC4 ERCC4 FEN1 LOXL4 USP1 ALKBH2 HERC2 PMS1 TDP1 RDM1 TP53 NUDT18 SHLD2 ATM RNF8 RAD9A POLL GTF2H5 UBE2T FANCF POLH FANCB UNG RAD51 POLA1 UBE2A NUDT1 PMS2 RAD23A UBE2B RBBP8 MUS81 ATRX POLB RPA1 UBE2N FANCM ENDOV PARPBP DUT CHEK1 TREX1 POLDIP3 PAXIP1 HELQ MSH2 RECQL4 CLK2 POLK COG4 PER1 MAD2L2 CDK7 ERCC2 FAAP100 NEIL2 FANCL SHPRH SPIDR MGMT PDS5B XRCC1 PNKP RAD51D PRKDC SMC5 FANCD2 NUDT15 ALKBH3 ERCC1 BRCA2 RAD1 EXO1 NBN EXO5 DNPH1 APEX1 RPA2 GTF2E2 RFC2 XPA ERCC6 RAD23B XRCC2 RNF4 POLE DMC1 APEX2 RNF168 RAD54L RECQL5 TOP3A GTF2H4 SHLD3 PARP2 CHEK2 POLD3 SHLD1 H2AX HUS1 ERCC5 RFC1 XPC SLX1B RRM2B POLDIP2 FAAP24 PARP3 XRCC3 NEIL3 SWSAP1 REV1 XRCC5 RAD50 PRPF19 NHEJ1 MLH3 APLF RAD54B PARK7 DNA2 TREX2 BRIP1 RIF1 MNAT1 BRCA1 XRCC6 WDR48 FANCC LIG3 MPG REV3L MLH1 CHAF1A NTHL1 GTF2H3 NABP2 HLTF ATRIP DDB2 SMARCA5 MSH4 CETN2 BLM RFC5 RMI1 ZSWIM7 TDG SETMAR POLN HFM1 PCNA
